Paper: PMC8465200
Source: Rummagene, which extracts columns of genes from supplementary tables. Genes are given as human symbols even where the study used another organism, and not in the table's order.

Column: nutrients-13-03109.nxml--Name_Gene_ID
Genes (13): CASR CUBN CYP24A1 CYP27A1 CYP27B1 CYP2R1 CYP3A4 DHCR7 GC PTH RXRA RXRB VDR
